Paper: PMC12580880 (part 1 of 20)
Source: Rummagene, which extracts columns of genes from supplementary tables. Genes are given as human symbols even where the study used another organism, and not in the table's order.

Column: CAS-116-3066-s004.xlsx-CellAge_Induces-Gene_symbol
Genes (223): AAK1 ACKR1 ADCK5 AGT AHR AKT1 ALOX15B AR ARF1 ARG2 ARID1A ARID1B ASF1A ASXL2 ATF6 ATXN10 AXL BAP1 BCL2 BIN1 BLK BNIP3L BRAF BRD7 BTG2 CARF CASP2 CAV1 CAVIN1 CCL2 CCN6 CCND1 CD34 CDK18 CDKN1A CDKN1B CDKN2A CDKN2AIP CEACAM1 CHD5 CKB CLCA2 CPEB1 CTNNB1 CXCL1 CXCR2 CYBB DDB2 DHCR24 DMTF1 DPP4 E2F1 E2F7 EEF1E1 EGR2 EHF EIF2AK2 ENTPD7 EP300 ERRFI1 ERVW-1 ETS1 ETS2 ETV6 EWSR1 FANCD2 FASN FASTK FOXO1 GATA4 GDF15 GJA1 GNG11 GRK4 GRK6 HBP1 HIRA HK3 HMGA1 HMGA2 HOPX HRAS IFNG IGFBP3 IGFBP5 IGFBP7 IL1A IL1R1 IL6 ING1 ING2 IRF1 IRF3 ITGB4 ITPK1 ITPKB ITPR1 ITPR2 ITPR3 ITSN2 JAK2 KAT5 KCNA1 KEAP1 KNDC1 LATS2 LAYN LIMK1 MAP2K1 MAP2K2 MAP2K7 MAP3K5 MAP3K6 MAP3K7 MAPK1 MAPK12 MAPK14 MAPKAPK5 MAST1 MATK MAVS MCRS1 MCU MEN1 MEOX1 MME MOB3A MORC3 MOS MVK MXD4 NADK NCAPH2 NDST2 NEK4 NF2 NOLC1 NOTCH1 NOX1 NOX4 NQO1 NRAS NUAK1 OGT PAK2 PAK4 PBRM1 PCGF2 PDCD10 PDGFB PDIK1L PDPK1 PI4KB PIK3R5 PIM1 PIN1 PLA2G2A PLA2R1 PML PMVK POU5F1 PPARG PRKCD PRKD1 PTGS2 PTTG1 RAF1 RAP1GAP RARB RB1 RBPJ RNASEL ROMO1 RPS6KB1 RPTOR RUNX1 SERPINB2 SERPINE1 SFRP1 SIAH1 SIK1 SIN3B SLC13A3 SLC31A2 SLC5A2 SMAD3 SMURF2 SOCS1 SOD2 SORBS2 SP1 SPI1 SPOP STAG2 STAT1 STAT3 STAT5A STAT5B STK32C STK4 STK40 SUMO2 SUMO3 TGFB1I1 TLR10 TLR2 TLR3 TNFSF15 TOM1 TOP1 TP53BP1 TP53BP2 TP53INP1 TP63 TRIM28 TXNIP TYK2 ULK3 USP28 VCAN WNT16 XAF1 XPO1

Column: CAS-116-3066-s004.xlsx-CellAge_Inhibits-Gene_symbol
Genes (210): ACLY AGO2 AKTIP ALDH2 ANAPC1 ANXA5 APEX1 ARID3A ATF7IP ATG12 ATG4D ATG5 ATG7 ATM ATP6V0A2 ATP6V0C AURKB BCL3 BCL6 BLVRA BMI1 BRIP1 BTG3 BUB1 CALR CARM1 CBS CBX5 CBX7 CBX8 CD28 CDC25A CDCA2 CDCA4 CDH1 CDK2 CDK2AP1 CDK4 CDK6 CENPA CKAP2 CNOT6 CRISPLD2 CSNK2A1 CTSB CUX1 CYB5R3 DDAH2 DDIT4 DEK DGCR8 DHX9 DICER1 DIDO1 DIRAS3 DNMT1 DNMT3B DPY30 EIF4EBP1 ELOA ENDOG ENO1 ERCC1 ESR1 FERMT1 FGF21 FLT1 FOS FOXO3 FOXP1 FOXQ1 G6PD GMNN GRSF1 HAS1 HAUS4 HDAC4 HELLS HIVEP1 HJURP HMGB2 HNRNPA3 HNRNPAB HOXA9 HSF1 HSP90AA1 HSP90AB1 HSPB1 HYOU1 ID1 ILF3 IMMT INPP4B KDM1A KDM2B KDM4C KIFC1 KL LAMP2 LCN2 LIMA1 LIN54 LIN9 LMNB1 LOX LOXL2 LPAR3 MAD2L1 MAEL MAF MAGEA2 MAGOHB MCAM MCM3AP MCM7 MDH1 MDK MECP2 MEF2A MIF MMP7 MORF4L1 MSN MTHFD2 MTOR MYC NAMPT NCAPG2 NEDD4 NEK2 NF1 NFE2L2 NFKB2 NHEJ1 NIPA2 NR1H2 NRF1 NSUN2 NUDT5 NUTF2 OGG1 OXTR P2RY14 P3H1 PARK7 PATZ1 PHB2 PINK1 PLK1 PON1 POT1 PPM1B PPM1D PRKAA2 PRKN PRPF19 PSMB5 RAD21 RAD23B RAD51C RAN RAPGEF4 RBBP4 RBM39 RECK RHOA RRAS2 RRM2B S100A6 SAT2 SELENOH SENP1 SENP7 SGK1 SIRT1 SIRT2 SIRT3 SIRT6 SIX1 SMARCA4 SMC1A SMC2 SOD1 SPHK1 SRSF2 SRSF3 STN1 SUV39H1 SUZ12 TBX3 TERT TIMELESS TLR4 TPP1 TRDMT1 TSC22D1 TXN UHRF1 USP1 VDR VEGFA WIPI1 WNT2 WSB1 WWP1 YAP1 YBX1 ZMPSTE24 ZMYND11 ZNF217

Column: CAS-116-3066-s004.xlsx-CSgene-Gene_symbol
Genes (481): ABCA1 ABI3BP ACD ACKR1 AGER AGO1 AGO2 AGO3 AGO4 AGR2 AGT AIM2 AIMP2 AKT1 ANAPC1 ANAPC10 ANAPC11 ANAPC2 ANAPC4 ANAPC5 ANAPC7 ANXA5 APEX1 ARHGAP18 ASF1A ASS1 ATF7IP ATM AURKB B3GAT1 BACH1 BCL2 BCL2L1 BCL2L11 BIRC5 BMAL1 BMI1 BRAF BRCA1 BRD7 BTG3 BUB1 BUB1B CABIN1 CALCA CALR CAV1 CAVIN1 CBS CBX2 CBX4 CBX6 CBX8 CCNA1 CCNA2 CCND1 CCNE1 CCNE2 CD44 CDC16 CDC23 CDC26 CDC27 CDC42 CDK1 CDK2 CDK4 CDK6 CDKN1A CDKN1B CDKN2A CDKN2AIP CDKN2B CDKN2C CDKN2D CEBPB CEBPG CENPA CHEK1 CIP2A CKB CLU CNOT6 CNOT6L CPEB1 CRTC1 CRTC2 CSNK2A1 CTNNAL1 CTSD CTSZ CXCL8 CXCR2 CYP3A4 DAXX DEK DKC1 DKK1 DNAJC2 DNM1L DNMT3A DPY30 DUSP4 DUSP6 E2F1 E2F2 E2F3 E2F7 ECRG4 EED EEF1A1 EEF1B2 EGFR EGR1 EHF EHMT1 EHMT2 EIF5A ELN ENG EP400 ERBB2 EREG ERF ERGIC2 ERRFI1 ESR2 ETS1 ETS2 EWSR1 EZH2 FANCD2 FGF2 FGFR2 FIS1 FOS FOXA1 FOXA2 FOXA3 FOXM1 FOXO1 FZR1 G6PD GADD45G GAPDH GJA1 GNAO1 GPI GSK3B GUCY2C H2AB1 H2AC14 H2AC18 H2AC19 H2AC20 H2AC4 H2AC6 H2AC7 H2AC8 H2AX H2AZ1 H2BC1 H2BC10 H2BC11 H2BC12 H2BC12L H2BC13 H2BC14 H2BC15 H2BC17 H2BC21 H2BC26 H2BC3 H2BC4 H2BC5 H2BC6 H2BC7 H2BC8 H2BC9 H3-3A H3-3B H3-4 H3C1 H3C10 H3C11 H3C12 H3C13 H3C14 H3C15 H3C2 H3C3 H3C4 H3C6 H3C7 H3C8 H4C1 H4C11 H4C12 H4C13 H4C14 H4C15 H4C16 H4C2 H4C3 H4C4 H4C5 H4C6 H4C8 H4C9 HAVCR2 HBEGF HDAC1 HELLS HEPACAM HIF1A HIRA HJURP HMGA1 HMGA2 HNRNPA1 HRAS HSPA1A HSPA5 HSPA9 HSPB1 HYOU1 ID1 ID2 IDH1 IDO1 IFI16 IFNG IGF1 IGF1R IGFBP1 IGFBP3 IGFBP5 IGFBP7 IL12B IL15 IL21 IL4 IL6 ILF3 ING1 IRF3 IRF5 IRF7 IRS1 ITGB4 JAK2 JDP2 JUN KAT6A KCNJ12 KDM2B KDM6B KIF2C KIR2DL4 KIT KL KRAS KRT5 LDLRAP1 LGALS9 LMNA LMNB1 MAD2L1 MAD2L1BP MAGEA2 MAML1 MAP2K1 MAP2K3 MAP2K4 MAP2K6 MAP2K7 MAP3K1 MAP3K5 MAP4K4 MAPK1 MAPK10 MAPK11 MAPK14 MAPK3 MAPK7 MAPK8 MAPK9 MAPKAPK2 MAPKAPK3 MAPKAPK5 MARCHF5 MCL1 MCM3AP MCRS1 MDM2 MECP2 MFN1 MIF MINK1 MKNK1 MMP7 MORC3 MOV10 MRE11 MSN MTOR MXD1 MYBL2 MYC NAMPT NBN NCAM1 NDN NDRG1 NEK6 NFKB1 NINJ1 NOX4 NPTXR NR1H2 NSMCE2 NTN4 OPA1 PARP1 PAX3 PBRM1 PCNA PDGFB PEBP1 PGD PGR PHB1 PHC1 PHC2 PHC3 PIAS4 PIK3CA PIM1 PIN1 PLA2R1 PLAUR PLK1 PML PNPT1 POT1 POU2F1 PPARD PPARG PPM1D PPP1R13B PRG2 PRKAA2 PRKCD PRKCI PRKDC PRL PROX1 PSMB5 PSMD14 PTEN RAC1 RAD50 RAF1 RAN RASSF1 RB1 RBBP4 RBBP7 RBL1 RBL2 RBM38 RBP2 RBX1 RECQL4 RELA RHOA RING1 RIT1 RNASET2 RNF114 RNF2 RPL5 RPS27A RPS6KA1 RPS6KA2 RPS6KA3 RPS6KA6 RRM1 RRM2 RXRB S100A6 SATB1 SCMH1 SELENON SENP1 SHC1 SIRT1 SIRT3 SIRT6 SKIL SLC13A3 SLC16A7 SMAD1 SMAD2 SMAD3 SMAD4 SMAD5 SMAD6 SMAD7 SMAD9 SMARCA2 SMARCB1 SMC5 SMC6 SMURF2 SNAI1 SOD2 SOX5 SP1 SPINT2 SREBF1 SRF SRSF1 SRSF3 STAT1 STAT3 STAT6 SUN1 SUZ12 TADA3 TAGLN TBX2 TBX3 TCF3 TERF1 TERF2 TERF2IP TERT TFDP1 TGFB1 TGFB2 TINF2 TMEM140 TNF TNFSF13 TNIK TNRC6A TNRC6B TNRC6C TOP1 TOPBP1 TP53 TP63 TP73 TRIM10 TSC22D1 TSLP TWIST1 TXN TYMS UBA52 UBB UBC UBE2C UBE2D1 UBE2E1 UBE3A UBN1 UHRF1 ULK3 WNT16 WNT5A WRN YBX1 YPEL3 YY1 ZBTB7A ZMAT3 ZMPSTE24 ZMYND11 ZNF148

Column: CAS-116-3066-s004.xlsx-Aging_Atlas-Gene_symbol
Genes (500): A2M AARS1 ABL1 ADCY1 ADCY2 ADCY3 ADCY4 ADCY5 ADCY6 ADCY7 ADCY8 ADCY9 ADH1B ADH5 ADIPOQ ADIPOR1 ADIPOR2 AGPAT2 AGTR1 AIFM1 AKT1 AKT1S1 AKT2 AKT3 ALDH2 ALDH9A1 APEX1 APOC3 APOE APP APPL1 APTX AR AREG ARHGAP1 ARID5A ATF2 ATF4 ATF6B ATG101 ATG13 ATG5 ATM ATP5PO ATR AXL BAK1 BAX BCL10 BCL2 BCL2A1 BCL2L1 BDNF BIRC2 BIRC3 BLM BMAL1 BMI1 BMP2 BMP6 BRCA1 BRCA2 BSCL2 BTK BUB1B BUB3 C1QA CACNA1A CALR CAMK4 CAMKK2 CARD10 CAT CBX7 CCL1 CCL13 CCL19 CCL20 CCL21 CCL26 CCL3 CCL4 CCL7 CCN2 CCNA2 CD14 CD40LG CD55 CD9 CDC42 CDK1 CDK7 CDKN1A CDKN2A CDKN2B CEBPA CEBPB CETP CFLAR CHCHD2 CHEK2 CISD2 CLOCK CLU CNR1 COQ7 CREB1 CREB3 CREB3L1 CREB3L2 CREB3L3 CREB3L4 CREB5 CREBBP CSF2RB CSNK1E CTF1 CTNNB1 CXCL1 CXCL12 CXCL2 CXCL5 CXCL6 CXCL8 CYCS DBN1 DCTN1 DDIT3 DGAT1 DLAT DLL3 E2F1 EDARADD EEF1A1 EEF1E1 EEF2 EFEMP1 EGF EGFR EGR1 EHMT1 EHMT2 EIF4E EIF4E1B EIF4E2 EIF4EBP1 EIF5A2 ELN EMD ENO1 ENO2 EP300 EPOR EPS8 ERBB2 ERCC1 ERCC2 ERCC3 ERCC4 ERCC5 ERCC6 ERCC8 ESR1 FADS1 FAS FBP1 FEN1 FGF21 FGF23 FGF7 FGFR1 FGFR3 FLT1 FOS FOXL2 FOXM1 FOXO1 FOXO3 FOXO4 GAPDH GCK GCLC GCLM GDF11 GDF15 GH1 GHR GHRH GHRHR GPX1 GPX4 GRB2 GRIA2 GRN GSK3A GSK3B GSR GSS GSTA4 GSTP1 GTF2H2 H2AX HBP1 HDAC1 HDAC2 HDAC3 HELLS HESX1 HGF HIC1 HIF1A HK3 HMGB1 HMGB2 HOXB7 HOXC4 HRAS HSF1 HSP90AA1 HSPA1A HSPA1B HSPA8 HSPA9 HSPD1 HTRA2 HTT IFNB1 IGF1 IGF1R IGF2 IGFBP1 IGFBP2 IGFBP3 IKBKB IKBKG IL15 IL1A IL1B IL1R1 IL2 IL2RB IL2RG IL6 IL6ST IL7 IL7R INS INSR IRS1 IRS2 IRS4 ITGA2 JAK2 JUN JUND KCNA3 KCNAB3 KL KRAS LEP LEPR LMNA LMNB1 LRP2 MAP3K14 MAP3K5 MAP3K7 MAPK14 MAPK3 MAPK8 MAPK9 MAPT MAX MDM2 MED1 MIF MLH1 MMP1 MMP10 MMP12 MMP13 MMP14 MMP2 MMP3 MMP7 MSRA MT-CO1 MT1E MTOR MVK MXD1 MXI1 MYC MYD88 MYLK NBN NCOR1 NCOR2 NFE2L1 NFE2L2 NFKB1 NFKB2 NFKBIA NGF NGFR NLRP3 NOG NR3C1 NRAS NRG1 NUDT1 PAPPA PARP1 PCK1 PCMT1 PCNA PDGFB PDGFRA PDGFRB PDPK1 PECAM1 PEX5 PIAS4 PIDD1 PIGF PIK3CA PIK3CB PIK3CD PIK3R1 PIK3R2 PIK3R3 PIN1 PLAU PLAUR PLCG1 PLCG2 PMCH PML POLA1 POLB POLD1 POLG PON1 POU1F1 PPARA PPARG PPARGC1A PPM1D PPP1CA PRDX1 PRKAA1 PRKAA2 PRKAB1 PRKAB2 PRKACA PRKACB PRKACG PRKAG1 PRKAG2 PRKAG3 PRKCA PRKCB PRKCD PRKCQ PRKDC PROP1 PSAT1 PSEN1 PTEN PTGES PTGS2 PTK2 PTK2B PTPN1 PTPN11 PYCR1 RACK1 RAD51 RAD52 RAE1 RB1 RB1CC1 RECQL4 RELA RELB RET RFC4 RGN RHEB RICTOR RIGI RIPK1 RORA RPA1 RPS6KA5 RPS6KB1 RPS6KB2 RPTOR S100B SDHC SERPINB2 SERPINE1 SESN1 SESN2 SESN3 SHC1 SIN3A SIRT1 SIRT2 SIRT3 SIRT6 SIRT7 SLC13A1 SNCG SOCS2 SOD1 SOD2 SP1 SPRTN SQSTM1 SST SSTR3 STAT3 STAT5A STAT5B STK11 STUB1 SUMO1 SUN1 SYK TAB1 TAB2 TAF1 TBP TCF3 TERF1 TERF2 TERT TFAP2A TFDP1 TGFB1 TICAM1 TIMP1 TIMP2 TIRAP TLR4 TMEM67 TNF TNFAIP3 TNFRSF10C TNFRSF11A TNFRSF11B TNFRSF13C TNFRSF1A TNFRSF1B TNFSF11 TNFSF13B TNFSF14 TOP1 TOP2A TOP2B TOP3B TOPORS TP53 TP53BP1 TP63 TP73 TPP2 TRADD TRAF1 TRAF2 TRAF3 TRAF6 TRAP1 TRIM25 TRPS1 TRPV1 TSC1 TSC2 TXN UBB UBE2I UCHL1 UCP1 UCP2 UCP3 ULK1 VCAM1 VCP VEGFA VEGFC WNT2 WRN XIAP XPA XRCC5 XRCC6 YWHAZ ZAP70 ZMPSTE24

Column: CAS-116-3066-s004.xlsx-SenMayo-Gene_symbol
Genes (125): ACVR1B ANG ANGPT1 ANGPTL4 AREG AXL BEX3 BMP2 BMP6 C3 CCL1 CCL13 CCL16 CCL2 CCL20 CCL24 CCL26 CCL3 CCL3L1 CCL4 CCL5 CCL7 CCL8 CD55 CD9 CSF1 CSF2 CSF2RB CST4 CTNNB1 CTSB CXCL1 CXCL10 CXCL12 CXCL16 CXCL2 CXCL3 CXCL8 CXCR2 DKK1 EDN1 EGF EGFR EREG ESM1 ETS2 FAS FGF1 FGF2 FGF7 GDF15 GEM GMFG HGF HMGB1 ICAM1 ICAM3 IGF1 IGFBP1 IGFBP2 IGFBP3 IGFBP4 IGFBP5 IGFBP6 IGFBP7 IL10 IL13 IL15 IL18 IL1A IL1B IL2 IL32 IL6 IL6ST IL7 INHA IQGAP2 ITGA2 ITPKA JUN KITLG LCP1 MIF MMP1 MMP10 MMP12 MMP13 MMP14 MMP2 MMP3 MMP9 NAP1L4 NRG1 PAPPA PECAM1 PGF PIGF PLAT PLAU PLAUR PTBP1 PTGER2 PTGES RPS6KA5 SCAMP4 SELPLG SEMA3F SERPINB4 SERPINE1 SERPINE2 SPP1 SPX TIMP2 TNF TNFRSF10C TNFRSF11B TNFRSF1A TNFRSF1B TUBGCP2 VEGFA VEGFC VGF WNT16 WNT2

Column: CAS-116-3066-s004.xlsx-Purcell-Gene_symbol
Genes (48): APOL1 APOL3 ATF3 BATF2 BIRC3 C3 CCDC80 CD163L1 CD82 CLDN1 COL17A1 CTSS CXCL2 CYP1A1 DUSP6 EPSTI1 GBP4 GCA GMPR GNG11 HERC5 ICAM1 IDO1 IFI27 IFI30 IL1A IL1B IL1RN IL32 ISG20 ITGB3 LCP1 LGALS9 MLKL MMP12 MYD88 NEGR1 OASL PLAU PMAIP1 RSPO3 RTP4 S1PR3 SCN3A TENM2 TNFAIP3 TNFAIP6 TNFRSF1B

Column: CAS-116-3066-s004.xlsx-Hernandez-Gene_symbol
Genes (55): ACADVL ADPGK ARHGAP35 ARID2 ASCC1 ATOSB B4GALT7 BCL2L2 C2CD5 CCND1 CHMP5 CNTLN CREBBP DDA1 DGKA DYNLT3 EFNB3 GBE1 GDNF GSTM4 ICE1 KCTD3 KLC1 MEIS1 MT-CYB NFIA NOL3 P4HA2 PATZ1 PCIF1 PDLIM4 PDS5B PLK3 PLXNA3 POFUT2 RAI14 RHNO1 SCOC SLC10A3 SLC16A3 SMO SPATA6 SPIN4 STAG1 SUSD6 TAF13 TMEM87B TOLLIP TRDMT1 TSPAN13 UFM1 USP6NL ZBTB7A ZC3H4 ZNHIT1

Column: CAS-116-3066-s004.xlsx-Fridman-Gene_symbol
Genes (81): ALDH1A1 ALDH1A3 AOPEP BMI1 CCN2 CCN4 CCNB1 CCND1 CD44 CDC25B CDKN1A CDKN1C CDKN2A CDKN2B CDKN2D CITED2 CLTB COL3A1 CREG1 CRYAB CYP1B1 E2F4 EGR1 EIF2S2 F3 FN1 GSN GUK1 HBS1L HPS5 HSPA2 HTATIP2 ID1 IFI16 IGFBP1 IGFBP2 IGFBP3 IGFBP4 IGFBP5 IGFBP6 IGFBP7 IGSF3 ING1 IRF5 IRF7 ISG15 LAMA1 LDB2 MAP1LC3B MAP2K3 MARCKS MDM2 MMP1 NRG1 OPTN PEA15 RAB13 RAB31 RAB5B RABGGTA RAC1 RBL2 RGL2 RHOB RRAS S100A11 SERPINE1 SMPD1 SMURF2 SOD1 SPARC STAT1 TES TFAP2A TGFB1I1 THBS1 TNFAIP2 TNFAIP3 TP53 TSPYL5 VIM

Column: CAS-116-3066-s004.xlsx-Casella-Gene_symbol
Genes (57): ANP32B ARRDC4 BLCAP CBS CBX2 CCND3 CDC50A CDCA7L CHPF2 CLDN1 CLSTN2 DHRS7 DIO2 DNAI3 DNAI4 ELMOD1 FAM234B FBL FILIP1L GPR155 H1-1 H1-3 H1-4 H2AC21 H2AJ ITPRIPL1 JCAD KIAA1671 LBR LDAF1 LRP10 MCUB NCSTN NIBAN1 PAM PARP1 PDLIM1 PLOD1 POFUT2 PTCHD4 PTMA RND3 SAMD9L SARAF SLC16A14 SLC9A7 SLCO2B1 SMCO3 SRPX SRPX2 SSRP1 STAT1 TAP1 TMEM59 TMSB15A TNFRSF10C TNFSF13B

Column: CAS-116-3066-s004.xlsx-KEGG_04218-Gene_symbol
Genes (156): AKT1 AKT2 AKT3 ATM ATR BTRC CACNA1D CALM1 CALM2 CALM3 CALML3 CALML4 CALML5 CALML6 CAPN1 CAPN2 CCNA1 CCNA2 CCNB1 CCNB2 CCNB3 CCND1 CCND2 CCND3 CCNE1 CCNE2 CDC25A CDK1 CDK2 CDK4 CDK6 CDKN1A CDKN2A CDKN2B CHEK1 CHEK2 CXCL8 E2F1 E2F2 E2F3 E2F4 E2F5 EIF4EBP1 ETS1 FBXW11 FOXM1 FOXO1 FOXO3 GADD45A GADD45B GADD45G GATA4 HIPK1 HIPK2 HIPK3 HIPK4 HLA-A HLA-B HLA-C HLA-E HLA-F HLA-G HRAS HUS1 IGFBP3 IL1A IL6 ITPR1 ITPR2 ITPR3 KIR2DL4 KRAS LIN37 LIN52 LIN54 LIN9 MAP2K1 MAP2K2 MAP2K3 MAP2K6 MAPK1 MAPK11 MAPK12 MAPK13 MAPK14 MAPK3 MAPKAPK2 MCU MDM2 MRAS MRE11 MTOR MYBL2 MYC NBN NFATC1 NFATC2 NFATC3 NFATC4 NFKB1 NRAS PIK3CA PIK3CB PIK3CD PIK3R1 PIK3R2 PIK3R3 PPID PPP1CA PPP1CB PPP1CC PPP3CA PPP3CB PPP3CC PPP3R1 PPP3R2 PTEN RAD1 RAD50 RAD9A RAD9B RAF1 RASSF5 RB1 RBBP4 RBL1 RBL2 RELA RHEB RRAS RRAS2 SERPINE1 SIRT1 SLC25A31 SLC25A4 SLC25A5 SLC25A6 SMAD2 SMAD3 SQSTM1 TGFB1 TGFB2 TGFB3 TGFBR1 TGFBR2 TP53 TRAF3IP2 TRPM7 TRPV4 TSC1 TSC2 VDAC1 VDAC2 VDAC3 ZFP36L1 ZFP36L2

Column: CAS-116-3066-s004.xlsx-R-HSA-2559582-Gene_symbol
Genes (81): ANAPC1 ANAPC10 ANAPC11 ANAPC15 ANAPC16 ANAPC2 ANAPC4 ANAPC5 ANAPC7 CCNA1 CCNA2 CDC16 CDC23 CDC26 CDC27 CDK2 CDK4 CDK6 CDKN1A CDKN1B CDKN2A CDKN2B CDKN2C CDKN2D CEBPB CXCL8 EHMT1 EHMT2 FOS FZR1 H2AB1 H2AC14 H2AC18 H2AC20 H2AC4 H2AC6 H2AC7 H2AJ H2AX H2AZ1 H2AZ2 H2BC1 H2BC11 H2BC12 H2BC12L H2BC13 H2BC14 H2BC15 H2BC17 H2BC21 H2BC26 H2BC3 H2BC4 H2BC5 H2BC9 H3-3A H3C1 H3C15 H4C1 IGFBP7 IL1A IL6 JUN MAPK1 MAPK3 MAPK7 NFKB1 RELA RPS27A RPS6KA1 RPS6KA2 RPS6KA3 STAT3 UBA52 UBB UBC UBE2C UBE2D1 UBE2E1 UBE2S VENTX

Column: CAS-116-3066-s010.xlsx-Uterus_up-Uterus_M_1045
Genes (28): ADIPOR2 ALMS1 BCLAF1 CCDC47 CEP20 CNOT1 EIF4E3 GCNT4 GNPDA2 IKZF5 IL6ST ING3 IPO5 MAP4K3 MKLN1 MSANTD1 MTRF1L PCNP RAPGEF6 RIF1 RWDD1 SMC5 SNX13 SRSF10 USP37 WRN ZNF507 ZZZ3

Column: CAS-116-3066-s010.xlsx-Uterus_up-Uterus_M_1046
Genes (16): ATP8B3 CBX4 CDC27 EIF4A2 GABRD KRT86 NFIC NR2C2 NUP153 PAXBP1 PODNL1 PPP4R3A RBFA TMEM167B VPS54 ZNF639

Column: CAS-116-3066-s010.xlsx-Uterus_up-Uterus_M_1093
Genes (20): ABCA1 CCL27 CYLD CYP51A1 DHCR24 ELF2 FBXO31 FDXR HMGCR HMGCS1 IDI1 INSIG1 KNTC1 LDLR MSMO1 MVK SC5D SCD SQLE STARD4

Column: CAS-116-3066-s010.xlsx-Uterus_up-Uterus_M_1105
Genes (19): ANKRD44 APLP1 CHCHD3 CWC27 DNAJC7 DNAJC8 GGH LSM5 MKNK1 MRPL39 MRPS22 OLA1 PBRM1 RABEP1 RASSF4 SNRPE SNRPF SS18L2 TOMM22

Column: CAS-116-3066-s010.xlsx-Uterus_up-Uterus_M_1132
Genes (43): ASF1B ASPM AURKB BLM CDC25C CDC45 CDCA2 CDKN3 CENPA CEP55 DLGAP5 E2F2 E2F8 ESCO2 ESPL1 EXO1 FAM111B IQGAP3 KIF14 KIF18A KIF18B MKI67 MYBL2 NCAPG NEIL3 NEK2 NUF2 OVCH2 OVOL1 PCLAF PKMYT1 POLQ RRM2 RUMY1 RUMY3 SGO1 SHCBP1 SPC24 STIL TK1 TNFRSF9 UHRF1 ZWINT

Column: CAS-116-3066-s010.xlsx-Uterus_up-Uterus_M_1133
Genes (52): ANLN ARHGAP11A BIRC5 BUB1 BUB1B CDC20 CDCA5 CDHR4 CDT1 CENPM CKAP2L CLSPN CNTNAP2 CSMD3 DEPDC1 DEPDC1B E2F1 FANCA FANCI FEN1 FOXM1 GTSE1 HCN1 HJURP HMMR IGF2BP3 KIF11 KIF20A KIF2C KIF4A KNL1 LRTM2 MCM10 MELK MND1 NCAPH ORC6 PAK5 PBK PIMREG RAD51 RAD51AP1 RUMY2 SAPCD2 SKA1 SKA3 SPC25 TICRR TPX2 TRPV6 TTK UBE2C

Column: CAS-116-3066-s010.xlsx-Uterus_up-Uterus_M_1164
Genes (20): ACTR3B BRIX1 CHST12 EMC4 IQCB1 MRPL9 NIFK NOL7 NOP58 NUP35 POLR1C PRKCD PRPF38A RCL1 SNRNP40 SRSF3 TBL2 TIMM10B TRA2B UTP18

Column: CAS-116-3066-s010.xlsx-Uterus_up-Uterus_M_1165
Genes (10): ALG11 FAF2 GCLM GRPEL2 NOL9 PIGW PML RPL7L1 TRMT6 UTP15

Column: CAS-116-3066-s010.xlsx-Uterus_up-Uterus_M_1247
Genes (17): ANK1 AVPI1 DNAAF4 DOLPP1 GPR146 INTS7 NDRG1 NEURL2 PERM1 PNPLA2 RPGRIP1L SMYD4 SNX32 TMEM182 TMEM218 TSC22D1 ZC2HC1B

Column: CAS-116-3066-s010.xlsx-Uterus_up-Uterus_M_150
Genes (117): ABCA4 AGPS ALK APEX1 APOA1 ARHGEF9 ATG5 ATL1 ATP5F1A ATP5MG ATP5PO ATPAF1 BMI1 CFAP68 CIMAP2 COX7C CSKMT DCBLD2 DPM1 EBPL ECSIT EEF1B2 EEF1G EIF2AK2 ERGIC3 EXOSC8 FAHD2A FAM162A FBL FLVCR1 HAUS8 HECTD4 HINT1 HMGXB4 HNRNPA1 HNRNPA1L3 IFT25 IL15RA IMPDH2 LAMB2 LDHB LRPPRC LSM6 LYRM4 MEAF6 NDUFS4 NENF NOB1 PHB2 PQBP1 RACK1 RBIS RBP2 RNF212 ROR1 RPL10 RPL12 RPL13 RPL13A RPL17 RPL18 RPL18A RPL26 RPL27 RPL27A RPL28 RPL31 RPL35 RPL36 RPL36A RPL39 RPL6 RPL7A RPL8 RPLP0 RPLP1 RPLP2 RPS10 RPS12 RPS15 RPS15A RPS17 RPS18 RPS19 RPS2 RPS24 RPS28 RPS3 RPS5 RPS6 RPS7 RPS8 RPS9 RPSA RPUSD4 SAMM50 SARNP SEC11A SIM2 SLC25A6 SMIM26 SNX14 SNX7 SPATA1 SRP14 TAS1R3 TBCA TDRD6 UBQLN2 UQCRB UQCRH UQCRHL USP6 ZNF232 ZNF71 ZNRF3 ZP3

Column: CAS-116-3066-s010.xlsx-Uterus_up-Uterus_M_1545
Genes (26): AFAP1 ARL3 CD44 CHCHD7 CPEB2 DYRK2 FOXO6 KCNA4 KCNQ3 MAF MMS19 MRAS OTOP2 PKNOX2 PTTG1IP RBPJ SETD7 SNAP23 SNUPN SPIN3 SUSD3 TCF24 TGFBR1 UBE2G1 UBE2H USH1G

Column: CAS-116-3066-s010.xlsx-Uterus_up-Uterus_M_1602
Genes (35): ADAP1 AEBP1 AGAP1 ARHGAP23 BRIP1 CEP78 CYFIP1 DKK1 EME1 FAM124A FKBP7 FOXRED2 GINS4 HELLS HMGN5 ITLN1 JKAMP MMS22L MTF2 NUP155 OCLN PEG10 PM20D1 PPP1R3G RAPGEF1 SHB TICAM1 TNFAIP1 TNXB TPRKB VSNL1 WDHD1 ZDHHC15 ZNF385B ZNF618

Column: CAS-116-3066-s010.xlsx-Uterus_up-Uterus_M_1609
Genes (9): ATF4 DYNLL2 HEATR3 PCNA PPHLN1 SLC25A3 STARD7 SYNJ1 ZNF793

Column: CAS-116-3066-s010.xlsx-Uterus_up-Uterus_M_167
Genes (65): AMDHD2 ARL2BP BTBD9 CANX CDH24 CLOCK CS DPEP2 DUSP12 EIF4E EMC1 ERAP1 GPR180 HESX1 HNRNPA3 KPNB1 LCTL LMAN1 MAGEC3 MAGT1 MICU2 MOCS2 MRPL19 NAGPA NXT2 OTUD6B PCMT1 PNMA8B PTP4A2 RAB10 RPN1 SELENOF SH2D4B SIKE1 SLC25A26 SLC25A51 SLC30A6 SNX19 SPCS3 SPTSSA SSR1 SSR3 TCEA2 TMED10 TMED2 TMEM51 TMX1 TRAM1 TRAPPC2B TZMP1 UBE2J1 UFM1 USP20 VBP1 VPS51 WNT11 XPR1 YWHAB ZC3H11D ZHX1 ZNF431 ZNF708 ZNF92 ZSCAN18 ZSCAN4

Column: CAS-116-3066-s010.xlsx-Uterus_up-Uterus_M_1824
Genes (14): EIF4E EMC1 GPR180 LCTL MAGT1 NXT2 PCMT1 SELENOF SPCS3 SSR1 TMED2 VBP1 ZC3H11D ZSCAN18

Column: CAS-116-3066-s010.xlsx-Uterus_up-Uterus_M_1989
Genes (68): ADSL AEN APEH ARMS2 ASPSCR1 BBC3 BMS1 BYSL CCDC157 CDKN2C CHURC1-FNTB CLN6 CSTF2 DNPEP DPH2 DYRK4 EARS2 EEF2KMT EIF3B EP400 ERCC1 FAAP100 FAXDC2 FICD FOXP1 FUOM GALNT9 GART GET3 GPATCH4 GPC4 HMGXB3 IPO4 KHSRP KITLG LSM2 MISFA MRTO4 NIN NLE1 NOC2L NOP16 ODC1 PAICS PDCD11 PES1 POLR3A PPARA PRMT5 PRRC2A PTGES2 PUS1 RAVER1 RTN3 RUSF1 SEC24C SF3B3 SMARCA4 SMYD5 TARS3 TELO2 TIMM8A TOMM40 TP53 USP11 UTP4 WDR55 WDR77

Column: CAS-116-3066-s010.xlsx-Uterus_up-Uterus_M_2005
Genes (25): ASF1B AURKB BLM CDC25C CDKN3 DLGAP5 E2F8 ESCO2 ESPL1 IQGAP3 KIF18B MYBL2 NUF2 OVCH2 OVOL1 PCLAF PKMYT1 RRM2 RUMY3 SGO1 STIL TK1 TNFRSF9 UHRF1 ZWINT

Column: CAS-116-3066-s010.xlsx-Uterus_up-Uterus_M_2009
Genes (16): ANLN BIRC5 CDC20 CLSPN CNTNAP2 E2F1 HJURP KIF11 MCM10 MELK MND1 ORC6 PIMREG RAD51 SPC25 TTK

Column: CAS-116-3066-s010.xlsx-Uterus_up-Uterus_M_2011
Genes (12): BUB1 BUB1B CDT1 CKAP2L DEPDC1B FANCA GTSE1 IGF2BP3 PBK RAD51AP1 SKA3 TPX2

Column: CAS-116-3066-s010.xlsx-Uterus_up-Uterus_M_209
Genes (44): ADIPOR2 ALMS1 ATP8B3 BCLAF1 CBX4 CCDC47 CDC27 CEP20 CNOT1 EIF4A2 EIF4E3 GABRD GCNT4 GNPDA2 IKZF5 IL6ST ING3 IPO5 KRT86 MAP4K3 MKLN1 MSANTD1 MTRF1L NFIC NR2C2 NUP153 PAXBP1 PCNP PODNL1 PPP4R3A RAPGEF6 RBFA RIF1 RWDD1 SMC5 SNX13 SRSF10 TMEM167B USP37 VPS54 WRN ZNF507 ZNF639 ZZZ3

Column: CAS-116-3066-s010.xlsx-Uterus_up-Uterus_M_2287
Genes (39): ANP32B BTF3 CCNB1IP1 CFAP36 COX7A2L EEF1A1 EIF3H HADHA ISG20 ITGB3BP NACA NMNAT1 NPY NSA2 PGBD1 PUDP RPL11 RPL15 RPL21 RPL3 RPL30 RPL34 RPL35A RPL4 RPL5 RPL7 RPL9 RPS13 RPS27 RPS27A RPS3A RPS4X RSL1D1 RSL24D1 SHKBP1 SNPH SPRY3 TPT1 ZFAND1

Column: CAS-116-3066-s010.xlsx-Uterus_up-Uterus_M_237
Genes (47): AACS ABCA1 ACAT2 CCL27 CLPB CNPY2 CYLD CYP51A1 DAPK1 DHCR24 DOT1L EBP ECT2L ELF2 FASN FBXO31 FDFT1 FDPS FDXR FKBP1B GLA HMGCR HMGCS1 HSD17B7 IDI1 INSIG1 KNTC1 LDLR LPIN1 MPND MSMO1 MVD MVK NSDHL PDCD6IP PRDX2 REC8 SC5D SCD SNAP29 SPDYE21 SQLE STARD4 TKT TMEM8B TMEM97 VMO1

Column: CAS-116-3066-s010.xlsx-Uterus_up-Uterus_M_249
Genes (121): ABCA12 ANLN ARHGAP11A ARHGAP11B ASF1B ASPM AURKB BIRC5 BLM BRCA2 BUB1 BUB1B CA5B CDC20 CDC25C CDC45 CDCA2 CDCA5 CDHR4 CDK1 CDKN3 CDT1 CENPA CENPK CENPM CENPU CEP55 CKAP2L CLSPN CNTNAP2 CSMD3 DEPDC1 DEPDC1B DLGAP5 E2F1 E2F2 E2F7 E2F8 ESCO2 ESPL1 EXO1 FAM111B FANCA FANCD2 FANCI FEN1 FOXM1 GTSE1 HCN1 HJURP HMMR IGF2BP3 IQGAP3 KIF11 KIF14 KIF18A KIF18B KIF20A KIF2C KIF4A KNL1 LCAT LRTM2 MAD2L1 MCM10 MELK MKI67 MND1 MYBL2 NCAPG NCAPH NEIL3 NEK2 NPC1L1 NR1I2 NUF2 NUSAP1 OIP5 ORC6 OVCH2 OVOL1 PAK5 PASK PBK PCLAF PIMREG PKMYT1 POLQ PRC1 PTTG1 RAD51 RAD51AP1 RAD54L RRM2 RUMY1 RUMY2 RUMY3 RUMY4 SAPCD2 SETD9 SGO1 SHCBP1 SKA1 SKA3 SLC12A4 SPC24 SPC25 STIL TEDC2 TICRR TK1 TNFRSF9 TOP2A TPX2 TROAP TRPV6 TTK UBE2C UHRF1 XRCC2 ZWINT

Column: CAS-116-3066-s010.xlsx-Uterus_up-Uterus_M_270
Genes (107): ACAP3 ADAT2 ADH6 ANKRD28 ATG4A ATP6V1A ATP9A BCL2L10 BCL2L11 BIN1 BPI CABLES1 CAMKMT CAPN5 CASP12 CDK2AP1 CHLSN CIMIP2A CPLX3 DENND6B DLD DPP4 EPS8L2 FADS2 FAM151A FKBP14 G6PD GABARAPL2 GASK1A GLI4 GOLGA6B GPT GSE1 HDAC5 HMBS HMGN2 HSPBAP1 IFITM2 IFITM3 IMMP2L IP6K3 IRAK2 KHK KYAT1 LAPTM4A LSMEM2 LSS MAF1 MAP3K20 MAP3K5 MCM9 MIF4GD MORF4L2 MPHOSPH9 MYLIP NF2 NME4 NT5M NXPH3 OSBPL9 OTUD1 PCCB PCYT2 PHLPP1 PLXND1 PMM1 PORCN PPARGC1A PPP5C PRDX6 PROCR PTH1R R3HDM1 RFPL1 RNF150 RPUSD3 RUSC1 SARAF SHLD1 SLC28A1 SLC2A4RG SLC9C2 SMAD3 SMARCD3 SPIRE1 SSC4D STMN3 SUN1 TACC2 TALDO1 TBC1D2B TBCCD1 TERF2IP THRSP TMEM120A TPRG1L TRIM14 TTPAL TUBG1 WDTC1 YPEL1 ZNF433 ZNF442 ZNF518B ZNF605 ZNF648 ZSWIM4

Column: CAS-116-3066-s010.xlsx-Uterus_up-Uterus_M_429
Genes (16): AGTPBP1 ANGPT1 BRSK2 CCDC38 CDC23 CHD5 ENDOD1 FAM13A FCHSD2 FST JAK2 KCNH7 PDK3 RAB30 RANBP3L TMC2

Column: CAS-116-3066-s010.xlsx-Uterus_up-Uterus_M_431
Genes (28): A2M AMH ARNT2 BCL7A C14orf180 C19orf81 C3 CLTCL1 DAB1 FZD10 H3-4 HERC5 HPD HSPB6 JAKMIP2 MEIS3 MGST1 NOXO1 PDE6B RANBP17 SERPINF1 SERPINF2 SLC35G1 SRPX UBE2L5 VTN XPNPEP2 ZFP57

Column: CAS-116-3066-s010.xlsx-Uterus_up-Uterus_M_45
Genes (148): A3GALT2 ADAP1 ADCY10 ADRB3 AEBP1 AGAP1 ALCAM ALG10 ANAPC1 ANKH ANKRD27 ANKRD65 ARHGAP23 ARHGEF1 ATAD5 ATF4 AVIL B3GALNT1 BPGM BRIP1 C11orf68 C9orf43 CA14 CCDC136 CDC40 CDC42EP1 CDCA3 CDH26 CENPH CENPI CEP112 CEP78 CFAP206 CIMAP1B CNOT10 COL15A1 CSMD2 CSPG5 CYFIP1 DAB2 DENND10 DHDH DIAPH3 DKK1 DNAI7 DYNLL2 EIF2AK1 EME1 ENC1 ERFE FAM124A FBXL8 FBXO22 FBXO43 FDXACB1 FKBP7 FOXRED2 GINS4 GNB3 GTF2H2 HEATR3 HELLS HMGN5 HSF4 HSF5 HSPB2 ITLN1 JKAMP KIAA0930 KPNA6 KRT80 MAFA MANSC4 MIS18A MMS22L MTBP MTF2 MYT1L NCAN NCAPD3 NDC1 NECTIN2 NEK1 NOL3 NUP107 NUP155 OCLN ORC4 PCDHA7 PCNA PEG10 PIWIL2 PLEKHG4 PLEKHO2 PLXDC1 PM20D1 POFUT4 POLB PPHLN1 PPP1R13L PPP1R3G PRR11 PTDSS1 RAB11FIP5 RACGAP1 RAPGEF1 RECQL4 RFC3 RIPOR1 RPP30 S100A7 SERF1A SERPINE2 SHB SLC25A3 SLC45A2 STARD7 SYNJ1 SYNPO TACSTD2 TFEB TICAM1 TMEM128 TNFAIP1 TNFSF4 TNXB TPRG1 TPRKB TRADD TRAPPC3 TRIM8 TTLL5 TUBA4A TUBGCP4 TYMP UMODL1 VSNL1 VWA3B WBP1L WDHD1 YEATS4 ZDHHC15 ZGRF1 ZMYM4 ZNF385B ZNF569 ZNF618 ZNF793

Column: CAS-116-3066-s010.xlsx-Uterus_up-Uterus_M_461
Genes (7): CBX8 CER1 COL1A1 COL5A2 MAGED1 PCYT1B SLC13A3

Column: CAS-116-3066-s010.xlsx-Uterus_up-Uterus_M_516
Genes (14): ACER1 ATP23 CHIC2 CLEC2B COA8 GTSF1 IFI16 LRRC34 MISO1 MPV17L MXD1 RAX2 SMIM10L2B TSEN2

Column: CAS-116-3066-s010.xlsx-Uterus_up-Uterus_M_547
Genes (16): ADPRHL1 CHML DAPK3 EXOSC7 FIRRM GXYLT1 LIN9 RBL1 SASS6 SCAI TMC3 TRIP6 WDR76 ZNF525 ZNF678 ZNF891

Column: CAS-116-3066-s010.xlsx-Uterus_up-Uterus_M_606
Genes (59): ADAP1 AEBP1 AGAP1 ALG10 ARHGAP23 B3GALNT1 BRIP1 C11orf68 CDC42EP1 CENPI CEP78 CYFIP1 DKK1 EME1 FAM124A FDXACB1 FKBP7 FOXRED2 GINS4 GTF2H2 HELLS HMGN5 ITLN1 JKAMP KPNA6 MMS22L MTBP MTF2 NEK1 NUP155 OCLN PEG10 PLEKHO2 PLXDC1 PM20D1 POFUT4 POLB PPP1R13L PPP1R3G RAB11FIP5 RAPGEF1 RIPOR1 S100A7 SERF1A SHB SYNPO TFEB TICAM1 TNFAIP1 TNXB TPRKB TRIM8 TUBA4A VSNL1 WBP1L WDHD1 ZDHHC15 ZNF385B ZNF618

Column: CAS-116-3066-s010.xlsx-Uterus_up-Uterus_M_607
Genes (20): ATF4 CEP112 CNOT10 DYNLL2 FBXO22 HEATR3 HSPB2 NCAPD3 NDC1 PCDHA7 PCNA PLEKHG4 PPHLN1 RACGAP1 RECQL4 SLC25A3 STARD7 SYNJ1 TUBGCP4 ZNF793

Column: CAS-116-3066-s010.xlsx-Uterus_up-Uterus_M_67
Genes (82): ABHD1 ACSF2 ALAD ALDH7A1 ANXA8 APOBEC3C APOBEC3F APOBEC3G ATXN10 BAZ1A BID BTN3A1 BTN3A2 BTN3A3 CABIN1 CAMK2A CCDC89 CCHCR1 CD55 CLYBL CMBL COL9A3 CTNNB1 CTNNBL1 CTSE CYP39A1 DHFR DRG1 DUSP19 EDN1 EPB41L1 EPHX1 EPHX2 F10 FER1L5 GALT GM2A GNG7 GSTA4 GSTM1 GSTM4 HMGN3 IL13RA1 LRRK1 LY6G6D LYNX1 MAMSTR MLANA MORC4 MTCL3 NDRG3 NLRP9 NUP93 OLFML3 OR51B5 PABPC5 PDE11A PECR PHKB RNMT S100A4 SELENBP1 SLC30A7 SLC8A1 SPACA6 SPMIP3 SRPK3 SSBP2 TCTN1 TM7SF3 TMEM14A TMEM38A TRIM34 TRMT10A TULP2 UBA7 ULK4 XRCC5 XRCC6 XRN2 ZNF519 ZNF575

Column: CAS-116-3066-s010.xlsx-Uterus_up-Uterus_M_68
Genes (82): AADAT ACP2 ACTR1B ARAF ATF7IP B3GLCT BPNT1 C1orf74 C2orf15 CCDC14 CCDC159 CDK9 CMTR2 CPAP CROT CSPP1 CYP2R1 DCLRE1A DENND2B DNAAF8 EPHX4 EXD3 EXTL2 FASTKD3 FBXW4 FKBP8 FLT3LG GAA GALNTL6 GPHRA GPR108 GPR75 GRK7 HES4 HSF1 IDH1 IFT80 KLHDC10 LAYN LPAR4 LRP12 MAPK3 METTL25B MOCS1 MRPL41 NBPF1 NBPF20 NEK9 NR1H2 OOEP OSBP2 PABPN1L PANK1 PLAAT3 POU5F1B RAB11FIP1 RAD17 RBFOX2 RNASEK RNF2 RNFT1 RPAP2 SCG2 SELENOM SGO2 SGSH SIDT2 SMARCA1 SMARCAD1 SMC6 STAT6 TAL2 TBC1D2 TBC1D22A TEN1 TIA1 TNFRSF14 WBP2 WDR11 ZDHHC24 ZNF358 ZNF667

Column: CAS-116-3066-s010.xlsx-Uterus_up-Uterus_M_689
Genes (25): AIFM1 B4GALNT4 BCL2L2 CCDC69 CDKN2B CFLAR CLNS1A DUSP22 GRK5 HSD11B2 MRPS33 NAAA OGT OLFM2 PIANP PIAS3 PLK5 PRELP REEP4 RIOK3 SCUBE2 TNNC2 TONSL UBE2T ZNF556

Column: CAS-116-3066-s010.xlsx-Uterus_up-Uterus_M_698
Genes (80): ABHD1 ACSF2 ALAD ALDH7A1 ANXA8 APOBEC3C APOBEC3F APOBEC3G ATXN10 BAZ1A BID BTN3A1 BTN3A2 BTN3A3 CAMK2A CCDC89 CCHCR1 CD55 CLYBL CMBL COL9A3 CTNNB1 CTNNBL1 CTSE CYP39A1 DHFR DRG1 DUSP19 EDN1 EPB41L1 EPHX1 EPHX2 F10 FER1L5 GALT GM2A GNG7 GSTA4 GSTM1 GSTM4 HMGN3 IL13RA1 LRRK1 LY6G6D LYNX1 MAMSTR MORC4 MTCL3 NDRG3 NLRP9 NUP93 OLFML3 OR51B5 PABPC5 PDE11A PECR PHKB RNMT S100A4 SELENBP1 SLC30A7 SLC8A1 SPACA6 SPMIP3 SRPK3 SSBP2 TCTN1 TM7SF3 TMEM14A TMEM38A TRIM34 TRMT10A TULP2 UBA7 ULK4 XRCC5 XRCC6 XRN2 ZNF519 ZNF575

Column: CAS-116-3066-s010.xlsx-Uterus_up-Uterus_M_872
Genes (45): ABHD16B ACYP2 ATMIN C9orf50 CHAMP1 CHN1 CXXC5 DDX20 DGKA EXOC8 HECTD1 ICE1 INF2 KIAA0232 KLHL11 KRR1 LATS1 MED4 MIA3 MIDEAS NFE2L3 PIAS1 POLI PRP4K RALGAPB RNF139 SDAD1 SHPRH SMC2 SON SREK1 TFCP2 THUMPD1 TRIM62 TRIP11 TSLIG3B TSN U2SURP UBLCP1 UNC50 UTP14C UTP23 VPS13B XPO4 ZBTB6

Column: CAS-116-3066-s010.xlsx-Uterus_up-Uterus_M_930
Genes (26): ADM2 ARHGEF2 ASNS ATF5 C17orf107 CHAC1 EIF4EBP1 EPRS1 GOT1 GPR3 NFKB1 NXPH4 OR51E1 PCK2 PHGDH PSAT1 RUNX1T1 SESN2 SHMT2 SLC16A2 SLC7A11 SLC7A5 STOX2 TRIB3 ULBP1 XPOT

Column: CAS-116-3066-s010.xlsx-Uterus_down-Uterus_M_1017
Genes (117): ABL1 ACADM ACTR6 ADAM21 ADRM1 AGPAT2 AP1M1 AP2A1 AP4S1 ARSK BBS10 BRI3 C18orf54 C2CD5 CDK11B CFAP45 CIAO1 CLASP2 CYTH1 DCAF5 DEDD DNM2 DNTTIP1 DPY19L4 DYNLT5 EAF2 ELAC2 ELL ERLIN2 ETS2 FRMD8 FTH1 FTL GDPGP1 GIN1 GRK2 GRK6 H2AZ1 HDAC7 HGS HLTF HSD17B14 ICAM5 IKBKG IL4I1 IST1 JRKL KBTBD7 KCTD11 KRABD1 LRRC32 LRRCC1 LZTS2 MAPKAPK2 MBLAC2 MED27 METRNL MRS2 NAPA NAPEPLD NFKBIB NFKBIE NOAZFP NUBP1 OSBPL6 OSGEPL1 PCGF2 PFKL PGS1 PITPNC1 PLEKHF1 PLEKHM2 PLEKHO1 POC5 PRIM1 PSTK PTCD2 PTPN1 PXMP4 RELB RMI1 RNF145 S100A16 SCYL1 SIRT5 SKP2 SLC10A1 SLC12A7 SLC25A40 SLC66A2 SLX4 SPHK1 STX4 SUSD6 SYDE1 TBC1D31 TCF25 THAP10 TMEM255B TNFAIP2 TRMT1L UAP1L1 UBALD1 UBE3D UFD1 USP3 VPS37C VPS4A WDR5B WHR1 YAE1 YY1AP1 ZC2HC1A ZNF280D ZNF30 ZNF391 ZNF672

Column: CAS-116-3066-s010.xlsx-Uterus_down-Uterus_M_1114
Genes (16): CCR9 GNPDA1 HAP1 ING1 RETREG2 RTL9 SIK2 SLC6A12 SPDYE11 SPDYE8 SPDYE9 TMOD1 TRMT44 TWIST1 VGLL4 YIPF3

Column: CAS-116-3066-s010.xlsx-Uterus_down-Uterus_M_1129
Genes (51): ACOXL ATOSA AUH BAMBI BROX C6orf163 CAMK1 CASTOR2 CCDC28A CCNG2 CEP295 CILK1 CRBN CREBRF CRNKL1 CUEDC1 EEIG1 ERCC6 FAM131A FAM216A FBXL4 FBXO25 FRAT2 GOLPH3L GTF3C3 HBP1 IGSF1 IRS2 ISCA1 JMY KLHL24 MAT2B NAA20 PAPLN PGF PIK3IP1 PKDCC POMGNT2 PRKACA RASSF1 RBM41 RIN2 STARD5 TGIF1 TMEM92 TP53INP1 TPBGL TRIM23 XPO6 ZBED1 ZNF608

Column: CAS-116-3066-s010.xlsx-Uterus_down-Uterus_M_1169
Genes (43): AK3 APOD APP BFAR CCNI CD302 CDS2 CETN2 CHD2 CLN5 CREBL2 CREG1 CSDE1 CSTF3 CYB5R5 CYBRD1 CYP2U1 DNAH8 DYM EIF1AY ERRFI1 FLYWCH2 FOXN3 JAK1 KBTBD3 MAP1LC3B MIMS2 MLST8 PET117 PPP2R5C PPP3CC RNF10 SERINC3 SPRED2 SYNE2 TAB2 TLCD4 TLK2 USP9X WDFY3 WWP1 ZDHHC2 ZFAND5

Column: CAS-116-3066-s010.xlsx-Uterus_down-Uterus_M_1184
Genes (32): ADCK1 BLVRA BOLA3 CAPG CARS2 CHD1L EIPR1 FTCDNL1 GAPDH GSS IGFBP3 KLHDC2 MAML3 MARF1 NAGA OLFML2A OSBPL2 PKM PTPRR RERE RTF1 SPPL3 TMCC1 TMEM126A TOMM40L TRIM4 TSPO ULK2 ZBTB18 ZNF254 ZNF487 ZNF687

Column: CAS-116-3066-s010.xlsx-Uterus_down-Uterus_M_1207
Genes (48): ADAT2 ANKRD28 ATG4A ATP6V1A ATP9A BCL2L10 BCL2L11 CASP12 CDK2AP1 DLD FADS2 FKBP14 G6PD GABARAPL2 HMBS IFITM3 LAPTM4A MAF1 MIF4GD MPHOSPH9 MYLIP NF2 NXPH3 OSBPL9 OTUD1 PHLPP1 PLXND1 PORCN PPP5C PROCR PTH1R R3HDM1 SARAF SLC28A1 SLC9C2 SPIRE1 SSC4D STMN3 SUN1 TACC2 TERF2IP THRSP TPRG1L TRIM14 TUBG1 WDTC1 YPEL1 ZNF605

Column: CAS-116-3066-s010.xlsx-Uterus_down-Uterus_M_1218
Genes (36): ABI1 ACTL10 AXDND1 BNIP3L CALM3 CBR1 CLPX CXorf65 DHX40 DPF3 FAM110C FRMPD4 INSR KCNE3 KHDC1 KLF3 LHFPL4 LNX2 NOL12 NT5C2 OSER1 PSEN1 QDPR RB1CC1 RELL1 ROGDI SAMD8 SESTD1 SMAD9 SMURF2 TBC1D15 TIMM22 TMEM25 TUT7 ZNF12 ZNF160

Column: CAS-116-3066-s010.xlsx-Uterus_down-Uterus_M_1241
Genes (19): ABHD12 CA3 ERCC8 FNDC8 GABARAP GNPTG GPX4 PDSS2 PIGX PTPDC1 RAB33A RNGTT ROPN1 RRAGD SKA2 SLC10A7 SQSTM1 TOM1 UCK1

Column: CAS-116-3066-s010.xlsx-Uterus_down-Uterus_M_1264
Genes (29): ADAMTS16 AFP AGT ALDH1A1 BGN CCDC80 COL1A2 DDX43 F2RL2 FANCE FBXL7 FN1 HEPH IMP3 INSYN2A KCNE4 LOXL2 MT1F MT1G MXRA5 ODAD2 PAGR1 PARP16 PLBD1 SORCS3 SPARC SPON1 ST3GAL2 TMCC2
